Paper: PMC10320202 (part 3 of 3)
Gene lists read by software from the paper's tables and supplementary files (Rummagene). Names were converted to human gene symbols, whatever the organism studied; row order is not kept.

Column: mmc5.xlsx-Table_S5-Table_S5_15_candidate_genes_identified_by_LASSO_regression_model_related_to_Figure_2
Caption: Table S5. 15 candidate gens identified by LASSO regression model, related to Figure 2
Genes (14): ABCA3, C11orf96, C4BPA, CLEC11A, FOSB, HTRA1, KLF5, LGALS1, MRC1, PCOLCE, PLAAT4, PNCK, SERPINA1, TGM2
